Paper: PMC12800067 (part 1 of 6)
Source: Rummagene, which extracts columns of genes from supplementary tables. Genes are given as human symbols even where the study used another organism, and not in the table's order.

Column: 41467_2025_67154_MOESM2_ESM.xlsx-Supplementary_Data_4-Cortical_hem
Genes (18): BAMBI BMP2 BMP4 BMP6 BMP7 COL2A1 CTSH DMRT3 KLHDC8B LGI1 LMX1A RSPO2 RSPO3 SLIT2 TPBG WLS WNT5A WNT8B

Column: 41467_2025_67154_MOESM2_ESM.xlsx-Supplementary_Data_4-NEC
Genes (397): AASS ABRACL ACAA2 ACTN1 ADH5 ADM AGTRAP AHCY AIF1L AKAP12 ALDH7A1 ALPL ANP32E ANXA2 AP1M2 APLP2 APOA1 APOE APRT ARGLU1 ARHGAP29 ARID3A ARL2 ARLN ATIC ATP2B1 ATP6V0E1 BCAM BCAT1 BCL2L12 BLVRB BSG BST2 C6orf141 CA14 CALD1 CALR CALU CARHSP1 CAST CAVIN3 CCNB1IP1 CCNB2 CCND1 CCNG1 CD63 CDCA4 CDH1 CDH6 CDK4 CENPH CENPU CENPW CHEK1 CKS1B CLDN3 CLDN4 CLDN6 CLDN7 CLIC1 CLSPN CMTM3 CMTM6 CNIH4 CNN2 CRABP2 CTNNBIP1 CTSC CTSV CYBA CYP26A1 DARS1 DDIT4 DEK DENR DERA DESI2 DLGAP5 DLK1 DMAC1 DMKN DNAJC19 DPPA4 DSC2 DSP EEF1A1 EEF1B2 EIF3A EIF3K EIF4B ENO1 EPCAM EPHA4 ERP29 ESRP1 F11R FAM162A FBL FBLN1 FBXO2 FEN1 FERMT2 FEZF1 FGFR1 FKBP3 FOXH1 FRZB FST FSTL1 FTL FZD2 FZD5 GAPDH GCSH GGCT GJA1 GNAS GNG5 GNPDA1 GNPNAT1 GPC3 GPR143 GRN GSTO1 H1-0 H2AZ2 HACD3 HAPLN1 HDAC1 HDGF HEBP2 HELLS HESX1 HILPDA HLA-A HMGA1 HMGA2 HMGB2 HNRNPA3 HNRNPC HNRNPD HNRNPF HNRNPU HSP90AA1 HSP90AB1 HSP90B1 HSPD1 ID1 ID3 IFITM3 IGF2BP1 IGF2BP3 IMPA2 IMPDH2 IPO5 ISG15 ISYNA1 KAT7 KDELR1 KNOP1 KRT18 KRT19 KRT8 L1TD1 LAMTOR1 LAPTM4A LDHA LDHB LGALS1 LHX5 LIN28A LIN28B LITAF LIX1 LMAN1 LMO1 LSM2 LSM4 LSR LTA4H LY6E MAD2L1 MCM3 MCM4 MDK MEST MFAP2 MFGE8 MGST1 MIS18A MIS18BP1 MLEC MRPL11 MRPL14 MRPS6 MSH6 MTA3 MYL12A MYL9 NAMPT NASP NIPSNAP1 NME4 NPC2 NPM1 NPM3 NR6A1 NSMCE4A NT5C NT5DC1 NUCKS1 NUCLEOLIN OLFML3 OSTC OTX2 PABPC1 PAICS PAMR1 PCLAF PDIA6 PDLIM1 PDLIM7 PERP PFN1 PGAM1 PHACTR2 PHB1 PHGDH PKDCC PLAAT3 PLIN2 PMEL PMF1 PNPLA4 POU3F1 PPT1 PRDX1 PRDX6 PRIM1 PRSS8 PRTG PSIP1 PSMB1 PTBP1 PTGR1 PTMA PTPN13 QPRT RAB13 RAB25 RAB34 RAB3B RACK1 RAN RANBP1 RAX RBMS1 RBPMS RHOA RNASEH2A RNASEH2C RND2 RPA3 RPL10 RPL10A RPL11 RPL12 RPL13 RPL13A RPL14 RPL15 RPL18 RPL18A RPL19 RPL21 RPL23 RPL24 RPL27A RPL28 RPL29 RPL3 RPL4 RPL5 RPL7 RPL7A RPL8 RPL9 RPLP0 RPLP1 RPS12 RPS14 RPS16 RPS17 RPS18 RPS19 RPS2 RPS20 RPS23 RPS27A RPS3 RPS3A RPS4X RPS5 RPS6 RPS7 RPS8 RPS9 RPSA RSL1D1 RTRAF S100A11 S100A13 S100A16 SAE1 SALL4 SAT1 SEC11A SELENOH SELENOP SELENOW SEMA6A SERBP1 SERF2 SERPINF1 SERPING1 SERPINH1 SET SFRP1 SH3BGRL3 SHISA2 SINHCAF SIVA1 SIX3 SLC16A1 SLC25A13 SLC25A39 SLC25A6 SLC29A1 SLC2A1 SLC2A3 SLC39A1 SMAGP SMARCC1 SMS SNRPB SNRPD3 SPINT1 SPINT2 SSBP1 SSR3 ST13 STK26 STOM STX3 SWAP70 TAGLN TEAD2 TFAP2A TGIF1 TGIF2 TIMCC TIMELESS TIMP1 TK1 TMEM14C TMEM230 TMEM54 TMEM88 TNNT1 TP53I3 TPBG TPI1 TPM1 TPM2 TPM3 TPM4 TRAPPC6A TRIM71 TRIP6 TRMT112 TSPAN6 TSTD1 TUBA1C UBE2C UNG UPP1 UQCC2 UQCRH USP44 WASF2 XRCC5 YBX3 ZDHHC12 ZFP36L2 ZFP42 ZIC2 ZWINT

Column: 41467_2025_67154_MOESM2_ESM.xlsx-Supplementary_Data_4-NPC
Genes (482): ABHD3 ACAT2 ACTG1 ACTR3B ADAMTS6 AGO3 AKR7A2 ALDOA ALKBH5 ALKBH7 AMBN ANXA2 ANXA5 ANXA6 APP ARF1 ARF4 ARID5B ARL1 ARL4A ARL6IP5 ARLN ATF3 ATP2B1 ATP5MC2 ATP6AP2 ATRAID ATXN10 B3GAT2 BAZ1A BBX BNIP3 BOC BORCS7 BSG BTG1 BTG3 CA12 CALR CALU CAPN2 CCDC160 CCN1 CCN2 CCNB1IP1 CCND1 CCND2 CCNG1 CD63 CD99 CDCA7 CDH2 CDO1 CETN2 CHMP4B CHST10 CIB1 CIBAR1 CITED2 CKB CLNS1A CLU CMBL CMTM6 CNBP CNN3 CNTFR CNTLN COL11A1 COL4A6 COL6A1 COMMD6 COPZ1 COX7A2L CPNE2 CRABP2 CRB2 CREB5 CRISPLD1 CST3 CTNNB1 CXCR4 CYSTM1 DACH1 DAZAP2 DDIT3 DDIT4 DDR1 DECR1 DHCR7 DKK3 DLL1 DMRTA2 DNAJB2 DNAJB9 DNALI1 DOK5 DPCD ECI1 EDNRB EEF1A1 EEF1D EEF2 EFNA5 EFNB1 EFNB2 EIF1 EIF3E EIF3F EIF3H EIF3L EIF3M EMC2 EMX1 EMX2 ENO1 ERGIC3 ESD EXOG EZR FABP5 FABP7 FADS1 FAM107A FAM181A FAM229B FAU FDFT1 FDPS FGFBP3 FGFR3 FJX1 FKBP10 FLRT3 FOS FOXG1 FOXP1 FSTL1 FTL FZD3 GAPDH GAS1 GINS2 GLI3 GLO1 GLUD1 GLUL GNAI2 GNG5 GOLM1 GOLT1B GPC1 GPC3 GPC4 GPI GPM6B H1-10 H2BC21 HADHB HBP1 HEBP1 HERPUD1 HES1 HES4 HES5 HEY1 HIGD1A HMGA2 HMGCS1 HMGN3 HOPX HSBP1 HSP90AB1 HSP90B1 HSPA5 HSPA9 HSPB1 ID1 ID2 ID3 ID4 IDI1 IFI27L2 IFI44L IFI6 IFITM3 IFT22 IFT57 IGDCC3 IGF2BP2 IGFBP2 IMPDH2 INSIG1 INSIG2 INTU IQCK IQGAP2 ISYNA1 ITM2B ITM2C JADE1 JAM2 JAM3 KCNN3 KDELR1 KDELR2 KIF9 KLHDC8B KRT10 LEF1 LGALS3BP LHFPL6 LHX2 LIMCH1 LIX1 LRRC17 LRRIQ1 LTA4H LTBP1 LTBP4 LYPD1 MACIR MAGED1 MAGED2 MAP2K2 MARCKS MASP1 MDFI MDK MEIS2 MEST METRN MID1 MLF1 MLLT1 MMAB MOB3B MORN2 MPDZ MSI1 MSI2 MSMO1 MT3 MYO10 MZT2B NACA NAP1L1 NCALD NDN NELL2 NENF NES NEU1 NFE2L2 NKAIN3 NKAIN4 NLRP1 NOP53 NPC2 NR2E1 NR2F1 NR2F2 NTRK2 NUAK2 NUCB1 ODC1 OLFM3 OST4 OSTC OTX2 OXA1L P3H4 P4HA1 P4HB PABPC1 PAX3 PAX6 PDCD4 PDIA3 PDIA6 PDLIM3 PDLIM5 PDLIM7 PEA15 PFDN5 PGM1 PGRMC1 PGRMC2 PHIP PHLDA1 PKM PLAGL1 PLP1 PLPP3 PLTP PNRC1 POLR2G PON2 PPA1 PPDPF PRCP PRDX6 PRKCB PRPS1 PRXL2A PSAP PSAT1 PSME1 PTN PTP4A1 PTPRZ1 PTTG1IP PUF60 QKI RACK1 RCN1 RCN2 RFX4 RGMA RGS2 RHBDD2 RHOBTB3 RHOC RPL10 RPL10A RPL11 RPL13 RPL13A RPL17 RPL18 RPL18A RPL21 RPL22 RPL22L1 RPL23 RPL24 RPL26 RPL27 RPL27A RPL29 RPL3 RPL30 RPL31 RPL32 RPL34 RPL35 RPL35A RPL36 RPL36A RPL37 RPL37A RPL39 RPL4 RPL41 RPL5 RPL6 RPL7 RPL8 RPL9 RPLP0 RPLP1 RPLP2 RPS10 RPS11 RPS13 RPS14 RPS15 RPS15A RPS16 RPS17 RPS18 RPS19 RPS20 RPS21 RPS23 RPS24 RPS25 RPS26 RPS27 RPS27A RPS27L RPS28 RPS3 RPS3A RPS4X RPS5 RPS6 RPS7 RPS8 RSPO1 RSPO2 RSPO3 S100A13 S1PR1 SAT1 SCAF11 SCD SCOC SCP2 SDC2 SDCBP SEPTIN11 SEPTIN2 SERP1 SERPINE2 SERPINH1 SERTAD1 SETBP1 SFRP1 SH3BGRL SLC16A3 SLC1A3 SLC25A26 SLC25A3 SLC2A1 SLC3A2 SMIM30 SNAPC1 SNCAIP SNRPD2 SNX3 SOX2 SOX21 SOX3 SOX9 SPAG16 SPARC SPTSSA SQLE SRI SRP14 SRSF9 SSR4 ST13 ST8SIA1 STXBP6 SVIL SYNE2 TCIM TFAP2C TFDP2 TGIF1 TIMP1 TM7SF2 TMBIM6 TMED4 TMED9 TMEM38B TMEM47 TMEM9 TMEM97 TMEM98 TPBG TPI1 TPPP3 TPT1 TRH TRMT112 TSPAN3 TSPAN5 TSPAN6 TSPO TTYH1 TXNIP UBA52 UBXN4 VCAN VEPH1 VIM WDR54 WLS WNT7B WSB1 XBP1 ZEB1 ZFHX4 ZFP36L1 ZIC1 ZIC3 ZIC4 ZMAT3 ZNF503

Column: 41467_2025_67154_MOESM2_ESM.xlsx-Supplementary_Data_4-IPC
Genes (13): ASCL1 DLX1 DLX2 ELAVL4 EOMES HES6 INSM1 NEUROD4 NEUROG1 NEUROG2 NHLH1 PPP1R17 SSTR2

Column: 41467_2025_67154_MOESM2_ESM.xlsx-Supplementary_Data_4-Neuron
Genes (72): AFF3 BACH2 BCL11A BCL11B DCX GAP43 KLF7 LHX9 MAP2 MAPT MEF2C MYT1L NEUROD1 NEUROD2 NEUROD6 NHLH2 POU2F2 PRDM8 RBFOX1 RBFOX2 RBFOX3 RBP1 RCN2 REEP1 RERE RGS16 RGS17 SATB2 SCG2 SCG3 SCG5 SCN3A SCOC SEC11C SELENOW SERINC1 SERP2 SEZ6L2 SLC22A17 SLC25A4 SLC2A1 SLC38A1 SMARCA4 SMARCC2 SMARCD1 SNAP25 SNCA SNCG SOX11 SOX4 ST18 STMN1 STMN2 STMN3 STMN4 SV2A SVBP SYP SYT1 SYT4 TAC1 TBR1 TCF12 TCF4 TFAP2A TFAP2B TUBA1A TUBB2A TUBB2B TUBB3 VAMP2 YWHAG

Column: 41467_2025_67154_MOESM2_ESM.xlsx-Supplementary_Data_4-Mesenchymal_cell
Genes (17): ANXA1 APOD BGN COL1A1 COL1A2 COL3A1 COL5A2 COL6A3 DCN FN1 IGFBP7 LUM MGP MPZ OLFML2A POSTN S100B

Column: 41467_2025_67154_MOESM2_ESM.xlsx-Supplementary_Data_4-S_G2_M
Genes (100): ANP32B ANP32E ARHGAP11A ASCL1 ASPM ATAD2 AURKB BIRC5 BRCA1 BUB1B C21orf58 CCNB1 CCNB2 CCND2 CDC20 CDK1 CDK6 CDKN3 CENPE CENPF CENPK CENPU CENPV CKAP2 CKS1B CKS2 CLSPN DBF4 DEK DHFR DLGAP5 EZH2 FBLN1 FBXO5 GNG5 GTSE1 H1-2 H1-3 H1-5 H2AC20 H2AX H2AZ1 H2AZ2 H4C3 HELLS HES5 HES6 HMGB1 HMGB2 HMGN2 HNRNPAB HNRNPD KIF11 KIF15 KIF20B KIFC1 KNL1 KPNA2 LGALS1 LMNB1 MAD2L1 MIS18BP1 MKI67 MXD3 MYBL2 NASP NDC80 NPY NUF2 NUSAP1 ORC6 PBK PCLAF PCNA PIMREG POU3F2 PRC1 PTTG1 RANBP1 RRM1 RRM2 SFRP1 SGO1 SGO2 SMC2 SMC4 SNRPB SPC25 SYNE2 TACC3 TMPO TOP2A TPX2 TUBA1B TUBB4B TYMS UBE2C UBE2S UBE2T USP1

Column: 41467_2025_67154_MOESM2_ESM.xlsx-Supplementary_Data_4-Stressed_cells
Genes (29): AARS1 ATF3 ATF4 ATF6 BBC3 CEBPB CREB3 DDIT3 DDIT4 DNAJB9 EGLN1 EGLN2 EIF2AK3 ENO1 ENO2 HERPUD1 HK2 HSPA5 LDHA P4HB PDK1 PFKFB3 PGK1 PKM SLC2A1 STC2 TPI1 VEGFA XBP1

Column: 41467_2025_67154_MOESM2_ESM.xlsx-Supplementary_Data_4-Glutamatergic_neuron
Genes (6): EOMES LHX2 SATB2 SLC17A6 SLC17A7 TBR1

Column: 41467_2025_67154_MOESM2_ESM.xlsx-Supplementary_Data_4-GABAergic_neuron
Genes (6): DLX1 DLX2 DLX5 GAD1 GAD2 SLC32A1

Column: 41467_2025_67154_MOESM2_ESM.xlsx-Supplementary_Data_4-Dopaminergic_neuron
Genes (11): DDC EN1 EN2 FOXA2 LMX1A LMX1B MSX1 NR4A2 PITX3 SLC18A2 SLC6A3

Column: 41467_2025_67154_MOESM2_ESM.xlsx-Supplementary_Data_5-NPC_S_G2_M
Genes (1836): ABCA5 ABCB8 ABHD13 ABHD17B ABHD2 ABHD3 ABR ABRACL ABRAXAS1 ACAA2 ACACA ACAD11 ACAT2 ACD ACKR3 ACLY ACOT13 ACOT8 ACP2 ACSL1 ACSL6 ACTR1A ACVR2B ADA ADAMTS1 ADAMTS3 ADAMTS6 ADAMTS7 ADAR ADAT1 ADCK1 ADCYAP1R1 ADGRB3 ADGRL3 ADNP ADRM1 ADSS1 AEBP2 AGO1 AGPAT2 AGTRAP AHCYL1 AIMP2 AK4 AKAP8L AKR1A1 AKT2 ALCAM ALDH7A1 ALDOC ALKBH2 AMER2 AMOTL1 AMPH ANAPC15 ANAPC2 ANAPC7 ANGPT1 ANK2 ANKRD12 ANKRD13B ANKRD18B ANKRD29 ANKRD6 ANLN ANOS1 ANTXR2 ANXA5 AP1G1 AP2A2 AP3S2 APBB2 APC APCDD1 APEX1 APOLD1 APPBP2 APRT ARB2A AREL1 ARFGAP3 ARG2 ARGLU1 ARHGAP11A ARHGAP18 ARHGEF11 ARHGEF18 ARID3A ARID4A ARK2C ARL2 ARL4A ARL6IP1 ARL8A ARLN ARMCX1 ARMH4 ARPC1B ARPC3 ARRDC3 AS3MT ASAP2 ASB8 ASCL1 ASF1B ASGR1 ASL ASPM ASRGL1 ASTN1 ASXL3 ATF3 ATG13 ATG4D ATIC ATOX1 ATP11A ATP11C ATP2B1 ATP5MC2 ATP6V0A2 ATP6V0E2 ATP9A ATPSCKMT ATRNL1 ATXN7L1 AURKA AURKB AUTS2 AXIN2 AZI2 B2M B3GALNT2 BAG2 BAHD1 BAIAP2 BASP1 BAZ1A BBLN BCAR1 BCAT1 BCAT2 BCHE BCKDHB BCL7C BDH2 BEX1 BIRC5 BLM BLTP3B BLVRA BLVRB BMERB1 BMP2K BNIP3 BPHL BPNT2 BRD8 BSCL2 BTBD17 BTF3 BTG3 BUB1 BUB1B BUB3 BUD31 BZW2 C11orf58 C12orf57 C12orf76 C14orf132 C18orf32 C1GALT1C1 C1QTNF4 C1orf54 C2orf69 C5orf15 C8orf58 CABLES2 CACHD1 CACNA1A CACNG7 CADM1 CADPS2 CALD1 CALM2 CAMK1 CAMK2N1 CAPN2 CAPN7 CARF CARHSP1 CARMIL1 CASP8AP2 CASTOR2 CASZ1 CBR4 CBX6 CCDC102A CCDC107 CCDC144A CCDC148 CCDC152 CCDC18 CCDC25 CCDC30 CCDC57 CCDC80 CCDC88A CCDC88C CCDC91 CCN1 CCNA1 CCNA2 CCNB1 CCNB1IP1 CCNE1 CCNE2 CCNF CCSAP CCT7 CD24 CD46 CD47 CD63 CD82 CD83 CD9 CDC20 CDC25B CDC25C CDC27 CDC73 CDCA2 CDCA3 CDCA7 CDCA7L CDCA8 CDH2 CDH23 CDH8 CDK1 CDK2 CDK2AP2 CDK5RAP2 CDK7 CDKAL1 CDKL5 CDKN2C CDKN2D CDT1 CDYL CENPE CENPF CENPH CENPM CENPN CENPV CEP112 CEP128 CEP290 CEP295 CEP43 CEP55 CEP57L1 CERT1 CFAP263 CFAP276 CFAP68 CFAP92 CFAP97 CFDP1 CHAF1A CHAF1B CHCHD5 CHCHD6 CHEK1 CHEK2 CHLSN CHN1 CHRNA5 CHST11 CHST2 CIB1 CIP2A CITED1 CITED4 CKAP2 CKAP2L CKAP5 CKS1B CKS2 CLCN4 CLDN12 CLDND2 CLINT1 CLK4 CLSTN3 CLTB CLTC CLU CLVS2 CMC1 CMC2 CMTM7 CNDP2 CNFN CNKSR2 CNOT3 CNP CNTN2 COA1 COA6 COCH COIL COL4A1 COL4A2 COL4A5 COL4A6 COLGALT2 COMMD10 COMMD6 COMMD7 COMT COPRS COQ3 COTL1 COX20 COX6B1 COX7C CPE CPNE1 CPSF3 CPVL CRABP1 CRABP2 CRACD CRAT CREB3L4 CREG1 CRIP2 CRK CRMP1 CRNKL1 CROT CRYBG3 CSDE1 CSNK1E CSNK1G1 CSRP2 CST3 CSTF2 CTCF CTDSP2 CTNNA2 CTNNAL1 CTR9 CTSB CTSD CTTNBP2 CTU1 CYP26A1 CYP51A1 CYYR1 DAAM1 DACH1 DARS1 DARS2 DAZAP1 DBF4 DBP DCAKD DCBLD1 DCC DCK DCTN3 DCTN4 DCTN5 DCTPP1 DDAH2 DDB2 DDIT4 DDX17 DDX31 DDX39A DDX3Y DDX5 DENND1B DENND5A DEPDC1 DEPDC1B DERA DGKE DGUOK DHDDS DHRS1 DHRSX DHX15 DHX32 DHX38 DHX40 DIMT1 DIPK2A DLGAP4 DLGAP5 DLL3 DMAC2L DMAP1 DMBX1 DNAJB2 DNAJB9 DNAJC15 DNASE2 DNER DOCK3 DPF1 DPH5 DPPA4 DPY19L1 DPYSL2 DPYSL3 DPYSL5 DR1 DRAP1 DSCC1 DSEL DSG2 DSP DSTN DTWD2 DTX4 DTYMK DUSP18 DUSP3 DUSP4 DUSP5 DUSP6 DUT DYM DYNC1LI1 DYNC2LI1 DYNLT2B DYRK2 DZANK1 DZIP1L E2F1 E2F8 ECI1 ECT2 EDIL3 EEF1A2 EEF1AKMT2 EEF2 EFEMP1 EFNA4 EFNB2 EFS EGR1 EHBP1 EHD1 EIF1AY EIF2B3 EIF2D EIF3E EIF3I EIF3L EIF3M EIF4A1 EIF4EBP1 EIF4EBP3 ELAPOR2 ELAVL3 ELAVL4 ELK1 ELK4 ELMO1 ELOVL2 ELOVL4 ELOVL6 ELP6 EMC10 EMC4 EMID1 EML4 EMP2 EN1 EN2 ENO1 ENOPH1 ENPP2 ENSA EPB41 EPB41L3 EPB41L5 EPDR1 EPHA3 EPHA7 EPHB1 EPHB2 EPHB3 EPM2A EPOR EPS8L1 ERBB4 ERCC6L ERG28 ERICH1 ERP29 ERRFI1 ERV3-1 ESCO2 ESD ESYT1 ETNK1 ETV2 ETV4 ETV6 EVL EXOSC6 EXOSC7 F11R F2R FABP5 FABP7 FADS2 FAHD2B FAM110A FAM111B FAM114A1 FAM162A FAM174C FAM181A FAM181B FAM20C FAM221A FAM241B FASTKD3 FAT3 FBL FBN1 FBN2 FBRS FBXL13 FBXL17 FBXO21 FBXO3 FBXO5 FBXW5 FCHO2 FDFT1 FDPS FERMT2 FGF12 FGF13 FGF17 FGF19 FGF8 FGF9 FGFBP3 FGFR2 FGFR3 FGFRL1 FHIP2B FHIT FKBP4 FKBP5 FKBP7 FLOT2 FLRT3 FNDC10 FNDC3A FNIP2 FOXA1 FOXB1 FOXM1 FOXN3 FOXO1 FOXP2 FOXRED1 FPGT FRAT2 FRG1 FRRS1L FSCN1 FSIP2 FUT9 FXYD6 FYN FZD2 FZD3 FZD7 FZR1 G2E3 G3BP2 GABPB1 GABRB3 GADD45A GADD45G GALNT10 GAMT GAP43 GAS2L3 GAS6 GATM GBE1 GBX2 GCHFR GCNT2 GDI2 GEMIN5 GFRA1 GINS2 GIPC1 GLB1L GLI1 GLI4 GLIPR2 GLRX5 GMPS GNAO1 GNAQ GNB4 GNG11 GNG12 GNG2 GNG5 GNL3 GOLT1B GOT1 GPAA1 GPANK1 GPAT4 GPATCH4 GPC2 GPR153 GPR161 GPS2 GPX3 GRAMD1B GREB1 GRID2 GRIN2A GRIP2 GSE1 GSN GSX1 GTF2E2 GTF2F2 GTF2H5 GTPBP3 GTSE1 GUCY1A2 GUSB GYS1 H1-10 H1-2 H1-3 H1-4 H1-5 H2AC11 H2AC12 H2AC15 H2AC17 H2AC19 H2AC20 H2AC21 H2AC4 H2AC6 H2AC8 H2AX H2BC15 H2BC18 H2BC5 H2BC9 H3-3A H3C10 H3C11 H3C2 H3C4 H3C6 H3C7 H3C8 H4C11 H4C15 H4C3 H4C4 H4C5 H4C8 H4C9 HABP4 HACD1 HACL2 HAGHL HAUS1 HAUS4 HBEGF HDAC11 HDAC2 HDAC9 HDGFL3 HEBP1 HECTD2 HECW2 HELLS HERPUD2 HES5 HEY2 HILPDA HJURP HK2 HLA-A HLA-B HLA-C HLA-E HMCES HMGA1 HMGB1 HMGN2 HMGN3 HMOX2 HNRNPA1 HNRNPA2B1 HNRNPF HNRNPH2 HNRNPUL2 HOMER3 HP1BP3 HPRT1 HS1BP3 HSCB HSDL1 HSDL2 HSP90AB1 HSP90B1 HSPA1A HSPB1 HSPD1 HSPE1 HUNK HYI ICA1 ID2 ID3 IDH2 IDS IFITM2 IFITM3 IFRD1 IFT27 IGBP1 IGDCC4 IGF1R IGF2BP2 IGF2BP3 IGFBP2 IGFLR1 IGSF9 IKBIP IKZF1 IL17RD IMMP2L INAFM1 INCENP ING3 INPP5B INTS15 INTS9 IPO4 IQCB1 IRAK1BP1 IRF2BP1 IRF2BP2 IRF2BPL IRX5 ISCA2 ITGAE IVNS1ABP JADE1 JAM3 JPT1 JUND JUP KANTR KATNA1 KCNG1 KCNJ6 KCNK10 KCNQ3 KCTD1 KHDRBS2 KHDRBS3 KIAA1549L KIF11 KIF14 KIF15 KIF18A KIF18B KIF1B KIF20A KIF20B KIF21A KIF22 KIF23 KIF26A KIF2C KIF3C KIF4A KIF5B KIFC1 KIRREL2 KIT KITLG KLF13 KLF6 KLF7 KLHL14 KMT5A KMT5B KMT5C KNL1 KNOP1 KPNA2 KPNB1 KRABD5 KREMEN1 LACTB LAMA1 LAPTM4A LBR LDHA LDHB LEF1 LENG8 LEPROT LETMD1 LGALSL LHFPL5 LIMCH1 LIMD2 LIN28A LIX1 LMAN2 LMBRD1 LMO1 LMO3 LNPK LONRF1 LONRF2 LOX LOXL3 LRBA LRIF1 LRPAP1 LRRC10B LRRC20 LRRC4C LRRCC1 LRRFIP2 LRRN3 LSM2 LSM6 LTA4H LY6E LYPD6 LZTFL1 MAB21L1 MAB21L2 MACIR MACROH2A2 MAD2L1 MAF MAFG MAGED1 MAGI1 MAGI3 MAGOHB MALT1 MANBA MANEA MANEAL MAP1A MAP1B MAP1LC3A MAP2 MAP3K2 MAP3K8 MAP7 MAPDA MAPK1 MAPK11 MAPKAPK3 MAPKAPK5 MAPT MARCHF9 MARCKS MARS2 MASP1 MASTL MBD4 MBNL2 MCAM MCCC2 MCM10 MCM2 MCM3 MCM4 MCM5 MCM6 MCM7 MCRS1 MCU MDC1 MDH1 MDN1 MECOM MED13 MED18 MED21 MED23 MED29 MEF2C MEGF10 MEGF8 MEIOB MEIS2 MEIS3 MELK MEST METRN METTL1 METTL15 METTL9 MEX3B MFGE8 MFSD2A MGMT MIGA1 MIS18BP1 MIX23 MKI67 MKKS MLEC MLLT11 MMP16 MORN4 MPC1 MRPL10 MRPL27 MRPL30 MRPL34 MRPL43 MRPL52 MRPS15 MRS2 MSH6 MSI2 MSRB2 MSRB3 MSTO1 MSX1 MT-ATP8 MT-CO2 MT-ND4L MT-ND5 MT2A MTAP MTCH1 MTG1 MTR MTUS1 MVB12B MVK MXD3 MXI1 MXRA8 MYBL1 MYBPC1 MYCL MYCN MYL6B MYO10 MYO1B NAA38 NAALAD2 NACA NADK2 NAGA NALF1 NAP1L1 NAPA NASP NAV1 NAV3 NAXE NBEA NCAN NCAPG NCAPH NCKAP5 NDC80 NDN NDNF NDST3 NDUFA3 NDUFA6 NDUFAF2 NDUFAF8 NDUFB4 NDUFS5 NEBL NECTIN1 NEDD9 NEFM NEK10 NEK2 NEK6 NEK9 NELFCD NELL2 NES NET1 NFIL3 NFYC NGFR NHERF2 NHSL1 NHSL3 NICOL1 NINL NIPSNAP1 NIPSNAP3A NKX2-2 NKX6-2 NLGN1 NME5 NNAT NOA1 NOL4L NOPCHAP1 NOTCH1 NPAS3 NPC2 NPM1 NPM3 NPTX1 NPY NQO1 NR2C2AP NR2F1 NR2F2 NR2F6 NRBP1 NREP NSG1 NSMCE1 NSUN5 NT5DC1 NT5DC2 NT5M NTAQ1 NTN1 NTRK2 NTRK3 NUCKS1 NUDT12 NUDT15 NUDT16 NUF2 NUMA1 NUP98 NUSAP1 NVL NXT1 OAF OAT OAZ2 OCEL1 ODF2 OFD1 OGG1 OIP5 OPA1 ORC1 ORMDL2 OS9 OSBP OSBPL1A OSBPL3 OTX1 OTX2 OXR1 P4HA1 PAAF1 PABPC1 PACC1 PACSIN3 PAF1 PAGR1 PAICS PAK3 PALM2AKAP2 PAM PARD6A PARP14 PARPBP PARVA PASK PAWR PAX5 PAX8 PBK PBX3 PBX4 PCBP4 PCDH17 PCDH18 PCDH19 PCDH7 PCDH9 PCDHB2 PCDHB5 PCDHGB6 PCED1A PCGF1 PCGF2 PCMT1 PCNT PCSK1 PCSK5 PDE1B PDE3A PDE5A PDE7A PDE9A PDPN PER1 PFDN2 PFDN4 PFKP PFN2 PGK1 PGM5 PHB2 PHC3 PHF19 PHF20L1 PHGDH PHKB PHLDB2 PHPT1 PIERCE1 PIERCE2 PIF1 PIGL PIGP PIGT PIGX PIK3C2B PIK3R3 PIM3 PIMREG PIP5K1B PITPNA PKDCC PKIB PKP4 PLCB1 PLCB4 PLCG2 PLD3 PLEKHA4 PLEKHG1 PLEKHG3 PLEKHG4B PLEKHH1 PLEKHH2 PLEKHO1 PLIN2 PLIN3 PLK1 PLP1 PLPPR3 PLXNC1 PMAIP1 PMF1 PMS1 PNKD PNMA1 POC1A POLB POLD1 POLD3 POLE POLH POLK POLR2J3 POLR2L POLR3D POMGNT2 POU2F1 POU3F2 POU3F4 PPA1 PPAN PPCDC PPFIA2 PPFIBP1 PPIL6 PPM1L PPP1CB PPP1R1A PPP1R35 PPP2R1B PPP2R3B PPP2R5A PPP2R5C PPP2R5D PPRC1 PRC1 PRCP PRDX1 PRDX4 PREX1 PRICKLE2 PRIMA1 PRKX PRMT1 PRMT8 PROM1 PROX1 PRPF40B PRR11 PRR36 PRR5 PRRT2 PRSS35 PRTFDC1 PRTG PRXL2A PSIP1 PSMC3 PSMD11 PSMD3 PSMD7 PSRC1 PSTK PTAR1 PTCD2 PTCH1 PTCHD1 PTK7 PTMA PTN PTPN11 PTPRM PTS PXK PYCR1 PYCR3 PYGB PYGO1 QKI RAB11B RAB22A RAB30 RAB32 RAB33A RAB3A RAB3IP RAB9B RACGAP1 RACK1 RAD21 RAD50 RAD51 RAD51B RAD51D RAI14 RALGAPA2 RALGDS RALGPS2 RANBP1 RANBP17 RANGAP1 RAP1B RASAL2 RASSF1 RBM24 RBM8A RBP1 RBPMS2 RBSN RCBTB2 RCL1 REEP4 RER1 RETREG2 REX1BD RFC4 RFTN2 RFX3 RFXANK RGS2 RGS20 RGS3 RHBDD3 RHEB RHNO1 RHOB RHOBTB3 RHPN2 RIMS1 RIOK2 RMDN1 RMI2 RNASEH2B RNASEH2C RND3 RNF115 RNF130 RNF152 RNF157 RNF175 RNF24 RNF40 RNPEP ROGDI RORA RPA2 RPA3 RPAIN RPGR RPL10 RPL11 RPL12 RPL15 RPL17 RPL19 RPL22L1 RPL23 RPL24 RPL3 RPL30 RPL31 RPL35 RPL36A RPL37A RPL38 RPL39 RPL39L RPL5 RPL6 RPL7A RPLP0 RPS11 RPS14 RPS17 RPS2 RPS20 RPS25 RPS27 RPS3 RPS4X RPS4Y1 RPS7 RPSA RRBP1 RRM1 RRP15 RSBN1L RSPO1 RSPO3 RTF1 RTKN2 RTL8B RTN4 RTN4RL2 RUNX1T1 S100A13 SAFB2 SALL1 SALL4 SAMD5 SAMTOR SAPCD1 SAPCD2 SAR1B SAT1 SCCPDH SCLT1 SCLY SCN3A SCRG1 SCRN1 SCUBE2 SDC2 SDHAF4 SEC11A SEC11C SEC23A SELENOK SEMA3C SEMA4B SEMA5B SEMA6A SENP6 SEPTIN3 SEPTIN7 SERF2 SERINC2 SERP1 SERP2 SERPING1 SERTAD1 SETBP1 SETD1A SETDB1 SEZ6L2 SF3B1 SFPQ SFRP1 SGF29 SGIP1 SGO1 SGO2 SHC3 SHCBP1 SHH SHMT2 SHROOM3 SKA1 SKA3 SKP2 SLC12A6 SLC16A10 SLC16A2 SLC16A4 SLC16A9 SLC1A5 SLC1A6 SLC25A26 SLC25A29 SLC25A3 SLC25A6 SLC29A3 SLC2A1 SLC35E1 SLC35G2 SLC38A1 SLC38A6 SLC39A3 SLC3A2 SLC44A1 SLC45A3 SLC4A2 SLC4A7 SLC4A8 SLC6A6 SLC7A11 SLCO3A1 SLMAP SMARCC1 SMARCD3 SMC2 SMC4 SMG6 SMIM7 SMOC1 SMTN SMYD5 SNAPIN SNCA SNCAIP SNN SNRNP48 SNRNP70 SNRPA SNRPD1 SNRPE SNRPF SNTB2 SNX2 SNX21 SNX3 SNX30 SNX7 SNX9 SOCS3 SORBS1 SORCS2 SOS2 SOX1 SOX11 SOX12 SOX13 SOX21 SOX3 SOX6 SP2 SP5 SP8 SP9 SPAG1 SPATA13 SPATA33 SPATS2L SPC24 SPC25 SPDL1 SPECC1 SPG21 SPINDOC SPMIP4 SPON1 SPPL3 SPRED1 SPRING1 SPRY1 SPRY2 SPSB4 SPTBN1 SRCAP SREK1 SRGAP1 SRGAP2 SRGAP2C SRM SRRM4 SSNA1 SSX2IP ST3GAL4 ST3GAL6 ST6GAL2 ST6GALNAC3 STAG1 STAM2 STARD13 STAT5B STC1 STC2 STIL STK17A STK26 STK32C STK33 STK35 STRAP STRBP SULF1 SURF1 SVIL SVIP SWT1 SYNGR1 SYP SYT1 SYT14 SYT17 SYT2 SYT4 SYT6 TAB2 TACC3 TAF10 TAFA4 TAGLN2 TAGLN3 TAL2 TANC1 TAOK3 TAPBP TAX1BP1 TBC1D1 TBC1D7 TCEAL2 TCEAL3 TCF12 TCF7L1 TCF7L2 TCHP TCTN1 TEAD4 TEDC1 TENM2 TENM3 TENM4 TENT5A TESC TESMIN TFB1M TFDP1 TFDP2 TFPI2 TFPT THEM6 THYN1 TICRR TIMP1 TIMP3 TIPE1 TIPIN TJAP1 TKT TLE1 TLE3 TLE4 TLL1 TLN1 TMA16 TMBIM4 TMCO1 TMCO6 TMED10 TMED9 TMEFF1 TMEM106B TMEM132B TMEM141 TMEM151B TMEM164 TMEM168 TMEM169 TMEM198 TMEM209 TMEM213 TMEM258 TMEM259 TMEM263 TMEM38B TMEM39A TMEM45A TMEM64 TMEM65 TMEM70 TMEM87B TMPO TMSB10 TMSB15A TMTC1 TMTC2 TMX4 TNFAIP8 TNFRSF21 TNNI3 TNPO2 TNRC6C TOMM20 TOP1MT TOP2A TOX TOX2 TP53 TP53BP2 TP53I11 TP53I3 TP53INP1 TPI1 TPX2 TRABD2A TRABD2B TRAF4 TRAIP TRAM1 TRAP1 TRAPPC3 TRAPPC6A TRIB3 TRIM16 TRIM22 TRIM65 TRIM71 TRIM72 TRIOBP TRIP6 TRMT11 TRMT6 TROAP TRRAP TSC1 TSPAN11 TSPAN14 TSPAN17 TSPAN18 TSTD2 TTC1 TTC12 TTC3 TTC39C TTI1 TTK TTLL7 TTR TTYH1 TUBA1A TUBB3 TUBB4B TUBB6 TUT1 TXNDC15 TXNDC17 TXNDC9 TXNIP TYW5 UACA UBALD1 UBALD2 UBAP1 UBC UBE2C UBE2E3 UBE2H UBE2L6 UBE2R2 UBE2Z UBL7 UCHL3 UGP2 UHRF1 ULK2 UNG UPP1 UQCC6 UQCRH URB2 USP13 USP14 USP3 USP32 USP54 UVRAG UXT VAC14 VANGL1 VARS1 VASH1 VAT1 VAT1L VCAN VEGFA VEGFB VGLL3 VIM VKORC1 VPS29 VPS45 VSIG10 WASF3 WDFY2 WDHD1 WDPCP WDR41 WDR47 WEE1 WHAMM WLS WNT2B WNT3 WNT4 WNT7B WRAP53 WRN WSCD1 YDJC YKT6 YWHAB ZBTB16 ZC3H12C ZCCHC7 ZDHHC4 ZFAND3 ZFHX4 ZFP28 ZFP36 ZFP62 ZFPM2 ZGPAT ZIC1 ZIC4 ZIK1 ZKSCAN1 ZKSCAN7 ZMAT1 ZMYM1 ZMYM3 ZMYND19 ZNF184 ZNF22 ZNF232 ZNF25 ZNF280D ZNF302 ZNF326 ZNF367 ZNF397 ZNF420 ZNF423 ZNF43 ZNF430 ZNF431 ZNF433 ZNF443 ZNF462 ZNF491 ZNF503 ZNF506 ZNF511 ZNF532 ZNF558 ZNF562 ZNF573 ZNF580 ZNF593 ZNF649 ZNF695 ZNF696 ZNF717 ZNF726 ZNF730 ZNF738 ZNF76 ZNF766 ZNF771 ZNF785 ZNF823 ZNF836 ZNF85 ZNF880 ZNF883 ZNF91 ZNRF3 ZSCAN16 ZSCAN29 ZSWIM7 ZSWIM9 ZWINT ZYX
